Paper: PMC8704485
Gene lists read by software from the paper's tables and supplementary files (Rummagene). Names were converted to human gene symbols, whatever the organism studied; row order is not kept.

Column: mmc2.xlsx-Table_S3-id
Caption: change of 2.8, of which 101 were upregulated and 308 were downregulated (Figure 2A, **Table S3**)  Table S3. Differentially expressed genes in NS-CM relative to control, related to Figure 2
Genes (320): AKR1C1 TRARG1 LINGO2 SYNPR ACE2 KCNK17 MLC1 CHST8 AK5 PIANP PDLIM2 GABRA4 WNT9A STC1 CNTN6 ARC RNF112 NTF3 HSD17B6 NXPH3 CIMAP1C VSTM2L ANKRD24 TMEM74 IL20RA SLCO4C1 DRD4 PLAC9 FGF10 NMNAT2 NAT2 ID4 RASD1 HS3ST1 VMO1 NNAT SPTBN2 VASN BGN PTGIS IGSF9 EXOC3L4 ALDH3A1 CD160 CLEC2L KCNN1 KCNA7 DACT2 STEAP1 CFAP96 MED12L SSTR5 TCEAL5 RIMBP2 C2CD4D CCDC74B TMEM54 ERVFRD-1 FBLN7 RIIAD1 RCN3 WDR64 RIPOR2 ASPNAT EMID1 HTR4 ADRB3 NTRK3 FBXO2 ADAM33 CUX2 ZFP57 MSC S100A1 C17orf107 CPZ CCDC3 HRH2 INSYN1 CHRDL1 RASA2 EPHB3 COL9A1 LMTK3 TMEM35A SERPINA5 MT1M CNTN5 RASL11A ECT2L ASPG CNTN2 OSR2 TMC6 SUSD5 PTGIR FOXS1 RGS1 MRGPRF PANX2 SBK3 SLC1A7 FGL2 CYS1 ARG2 ITGB8 OGN SHD NKD1 SCG2 NGFR TAGLN FOS FOLR1 SV2C BDNF EPHB2 TSKS FREM2 ELN FAIM2 SMIM43 CPNE4 ECRG4 PCSK1 BASP1 MFAP4 RGS9 C1R GLIS1 IGLON5 PCP2 NALF2 CRABP2 GJC2 HRCT1 ADIRF KLHL11 KIF6 GRIK5 TOGARAM2 ITLN1 BCAS1 ALLC BMP5 SYTL5 MYH6 CHODL CFAP251 KCNQ2 F10 FOLH1 ATP1A4 C12orf75 CARD18 TTC16 FNDC10 CNFN SCARF2 KCNK10 XPNPEP2 EREG SMCO3 PTGS1 GPR179 FAM180B GAP43 FGF23 FOXD1 PAX8 GPC3 MYH11 RAP1GAP SOD3 FGFR4 CFD GADL1 SELE PPP1R17 FXYD7 ADAMTSL2 PCDHGA1 CYP11A1 SLC36A2 IL17B TMEM130 OSR1 PTCHD1 CXCL8 SLC22A2 HTR2A TUBB2B PRRX2 KRT17 CRIP1 TWIST2 HPD COL20A1 CLIC3 FOSB CMTM5 MAL2 GNG8 PDIA2 KCNK1 SLC22A3 FAM81B PTGS2 KNDC1 RUNDC3A MRPS24 NKAIN3 DPT PCARE ADAM19 SAMD11 CABCOCO1 FBLN2 KCNK3 IL13RA2 TMEM119 ITLN2 CPXM2 CHGB TMEM59L GNAO1 ELMOD1 SELENOM FMO1 PTGES TRPC3 INMT IL34 GDPD4 TRIM9 DUOX1 PLEK2 PCSK2 CD7 FAXC BRSK2 TMEM221 IRAG1 TBX15 LYPD2 SFRP5 FST SLC7A4 P3H2 MAPK15 NBPF11 TMEFF2 KRT80 AEBP1 COL4A3 C1QTNF7 ADH1A FNDC11 CAVIN4 C11orf96 APC2 OCLN CACNG4 SLC10A6 IBSP LTBP4 NOG FRMPD1 TMEM200A RARRES2 ACTA2 H2AC8 PPP1R14A AOC3 CNR1 FLRT1 MT3 FGFR2 WNT5B F5 VWA3A GPC6 TRIB1 LMOD1 COL9A2 LRRN4 LRRC3B LCNL1 COL4A4 COL14A1 MOG MMP17 CNGA1 NACAD NRG1 ANGPTL4 SRGAP2C A1BG SOX5 BEST3 CNTFR IGSF10 GFRA1 CIB2 FBLN1 ICAM5 OLFML2B CHRNA1 ADH1B JAK2 LRRC4B PTGDS C1QL1 MYRF SLC6A4 PRR16 TREX2 SOST ENTREP2 C16orf89
